Gene lists read by software from the paper's tables and supplementary files (Rummagene). Names were converted to human gene symbols, whatever the organism studied; row order is not kept.

Genes (730): ABL1, ACVR1B, ACVR1C, ACVR2A, AFDN, AKT1, AKT2, AKT3, ALK, ALKBH2, ALKBH3, AMER1, AMH, ANGPT1, APC, APH1B, AR, ARID1A, ARID1B, ARID2, ARNT2, ASXL1, ATM, ATR, ATRX, AXIN1, AXIN2, B2M, BAD, BAIAP3, BAMBI, BAP1, BAX, BCL2, BCL2A1, BCL2L1, BCOR, BDNF, BID, BIRC3, BIRC7, BMP2, BMP4, BMP5, BMP6, BMP7, BMP8A, BMPR1B, BNIP3, BRAF, BRCA1, BRCA2, BRIP1, CACNA1C, CACNA1D, CACNA1E, CACNA1G, CACNA1H, CACNA2D1, CACNA2D2, CACNA2D3, CACNA2D4, CACNB2, CACNB3, CACNB4, CACNG1, CACNG4, CACNG6, CALML3, CALML5, CALML6, CAMK2B, CAPN2, CARD11, CASP10, CASP12, CASP3, CASP7, CASP8, CASP9, CBL, CBLC, CCNA1, CCNA2, CCNB1, CCNB3, CCND1, CCND2, CCND3, CCNE1, CCNE2, CCNO, CCR7, CD14, CD19, CD40, CDC14A, CDC14B, CDC25A, CDC25B, CDC25C, CDC6, CDC7, CDH1, CDK2, CDK4, CDK6, CDKN1A, CDKN1B, CDKN1C, CDKN2A, CDKN2B, CDKN2C, CDKN2D, CEBPA, CEBPE, CHAD, CHEK1, CHEK2, CHUK, CIC, CLCF1, CNTFR, COL11A1, COL11A2, COL1A1, COL1A2, COL24A1, COL27A1, COL2A1, COL3A1, COL4A3, COL4A4, COL4A5, COL4A6, COL5A1, COL5A2, COL6A6, COMP, CREB3L1, CREB3L3, CREB3L4, CREB5, CREBBP, CRLF2, CSF1R, CSF2, CSF3, CSF3R, CTNNB1, CUL1, CXCL8, CXXC4, CYLD, DAXX, DDB2, DDIT3, DDIT4, DKK1, DKK2, DKK4, DLL1, DLL3, DLL4, DNMT1, DNMT3A, DTX1, DTX3, DTX4, DUSP10, DUSP2, DUSP4, DUSP5, DUSP6, DUSP8, E2F1, E2F5, EFNA1, EFNA2, EFNA3, EFNA5, EGF, EGFR, EIF4EBP1, ENDOG, EP300, EPHA2, EPO, EPOR, ERBB2, ERCC2, ERCC6, ETS2, ETV1, ETV4, ETV7, EYA1, EZH2, FAAP24, FANCA, FANCB, FANCC, FANCE, FANCF, FANCG, FANCL, FAS, FASLG, FBXW7, FEN1, FGF1, FGF10, FGF11, FGF12, FGF13, FGF14, FGF16, FGF17, FGF18, FGF19, FGF2, FGF20, FGF21, FGF22, FGF23, FGF3, FGF4, FGF5, FGF6, FGF7, FGF8, FGF9, FGFR1, FGFR2, FGFR3, FGFR4, FLNA, FLNC, FLT1, FLT3, FN1, FOS, FOSL1, FOXL2, FOXO4, FST, FUBP1, FUT8, FZD10, FZD2, FZD3, FZD7, FZD8, FZD9, GADD45A, GADD45B, GADD45G, GAS1, GATA1, GATA2, GATA3, GDF6, GHR, GLI1, GLI3, GNA11, GNAQ, GNAS, GNG12, GNG4, GNG7, GNGT1, GPC4, GRB2, GRIA3, GRIN1, GRIN2A, GRIN2B, GSK3B, GTF2H3, GZMB, H2AX, H3-3A, H3-5, H3C10, H3C2, H3C8, HDAC1, HDAC10, HDAC11, HDAC2, HDAC4, HDAC5, HDAC6, HELLS, HES1, HES5, HGF, HHEX, HHIP, HMGA1, HMGA2, HNF1A, HOXA10, HOXA11, HOXA9, HPGD, HRAS, HSP90B1, HSPA1A, HSPA2, HSPA6, HSPB1, IBSP, ID1, ID2, ID4, IDH1, IDH2, IFNA17, IFNA2, IFNA7, IFNG, IGF1, IGF1R, IGFBP3, IKBKB, IKBKG, IL10, IL11, IL11RA, IL12A, IL12B, IL12RB2, IL13, IL13RA2, IL15, IL19, IL1A, IL1B, IL1R1, IL1R2, IL1RAP, IL20RA, IL20RB, IL22RA1, IL22RA2, IL23A, IL23R, IL24, IL2RA, IL2RB, IL3, IL3RA, IL5RA, IL6, IL6R, IL7, IL7R, INHBA, INHBB, IRAK2, IRAK3, IRS1, ITGA2, ITGA3, ITGA6, ITGA7, ITGA8, ITGA9, ITGB3, ITGB4, ITGB6, ITGB7, ITGB8, JAG1, JAG2, JAK1, JAK2, JAK3, JUN, KAT2B, KDM5C, KDM6A, KIT, KITLG, KLF4, KMT2C, KMT2D, KRAS, LAMA1, LAMA3, LAMA5, LAMB3, LAMB4, LAMC2, LAMC3, LAT, LEF1, LEFTY1, LEFTY2, LEP, LEPR, LFNG, LIF, LIFR, LIG4, LRP2, LTBP1, MAD2L2, MAML2, MAP2K1, MAP2K2, MAP2K4, MAP2K6, MAP3K1, MAP3K12, MAP3K13, MAP3K14, MAP3K20, MAP3K5, MAP3K8, MAPK1, MAPK10, MAPK12, MAPK3, MAPK8, MAPK8IP1, MAPK8IP2, MAPK9, MAPT, MCM2, MCM4, MCM5, MCM7, MDC1, MDM2, MECOM, MED12, MEN1, MET, MFNG, MGMT, MLF1, MLH1, MLLT3, MMP3, MMP7, MMP9, MNAT1, MPL, MPO, MSH2, MSH6, MTOR, MUTYH, MYB, MYC, MYCN, MYD88, NASP, NBN, NCOR1, NF1, NF2, NFATC1, NFE2L2, NFKB1, NFKBIA, NFKBIZ, NGF, NGFR, NKD1, NODAL, NOG, NOS3, NOTCH1, NOTCH2, NOTCH3, NPM1, NPM2, NR4A1, NR4A3, NRAS, NSD1, NSD2, NSD3, NTF3, NTHL1, NTRK1, NTRK2, NUMBL, NUPR1, OSM, PAK3, PAK5, PAX3, PAX5, PAX8, PBRM1, PBX1, PBX3, PCK1, PCNA, PDGFA, PDGFB, PDGFC, PDGFD, PDGFRA, PDGFRB, PGF, PHF6, PIK3CA, PIK3CB, PIK3CD, PIK3CG, PIK3R1, PIK3R2, PIK3R3, PIK3R5, PIM1, PITX2, PKMYT1, PLA1A, PLA2G10, PLA2G2A, PLA2G3, PLA2G4A, PLA2G4C, PLA2G4E, PLA2G4F, PLA2G5, PLAT, PLAU, PLCB1, PLCB4, PLCE1, PLCG2, PLD1, PML, POLB, POLD1, POLD4, POLE2, POLR2D, POLR2H, POLR2J, PPARG, PPARGC1A, PPP2CB, PPP2R1A, PPP2R2B, PPP2R2C, PPP3CA, PPP3CB, PPP3CC, PPP3R1, PPP3R2, PRDM1, PRKAA2, PRKACA, PRKACB, PRKACG, PRKAR1B, PRKAR2A, PRKAR2B, PRKCA, PRKCB, PRKCG, PRKDC, PRKX, PRL, PRLR, PRMT8, PROM1, PTCH1, PTCRA, PTEN, PTPN11, PTPN5, PTPRR, PTTG2, RAC1, RAC2, RAC3, RAD21, RAD50, RAD51, RAD52, RAF1, RASA4, RASAL1, RASGRF1, RASGRF2, RASGRP1, RASGRP2, RB1, RBX1, RELA, RELN, RET, RFC3, RFC4, RHOA, RIN1, RNF43, RPA3, RPS27A, RPS6KA5, RPS6KA6, RRAS2, RUNX1, RUNX1T1, RXRG, SETBP1, SETD2, SF3B1, SFN, SFRP1, SFRP2, SFRP4, SGK2, SHC1, SHC2, SHC3, SHC4, SIN3A, SIRT4, SIX1, SKP1, SKP2, SMAD2, SMAD3, SMAD4, SMAD9, SMARCA4, SMARCB1, SMC1A, SMC1B, SMC3, SMO, SOCS1, SOCS2, SOCS3, SOS1, SOS2, SOST, SOX17, SOX9, SP1, SPOP, SPP1, SPRY1, SPRY2, SPRY4, SRSF2, SSX1, STAG2, STAT1, STAT3, STAT4, STK11, STMN1, SUV39H2, SYK, TBL1XR1, TCF3, TCF7L1, TCL1B, TET2, TFDP1, TGFB1, TGFB2, TGFB3, TGFBR2, THBS1, THBS4, THEM4, TIAM1, TLR2, TLR4, TLX1, TMPRSS2, TNC, TNF, TNFAIP3, TNFRSF10A, TNFRSF10B, TNFRSF10C, TNFRSF10D, TNFSF10, TNN, TNR, TP53, TPO, TRAF7, TSC1, TSHR, TSLP, TSPAN7, TTK, U2AF1, UBB, UBE2T, UTY, VEGFA, VEGFC, VEGFD, VHL, WEE1, WIF1, WNT10A, WNT10B, WNT11, WNT16, WNT2, WNT2B, WNT3, WNT4, WNT5A, WNT5B, WNT6, WNT7A, WNT7B, WT1, XPA, XRCC4, ZBTB16, ZBTB32, ZIC2
Column: pone.0153411.s008.xlsx-Sheet1-Gene; pone.0153411.s005.xlsx-Sheet1-Gene
Caption: three types (patient, foci, intra-tumor) and p-values for all 730 genes are shown in **S4 Table**  Tumor heterogeneity analysis.This table shows the results of the heterogeneity linear mixed model analysis. The first column shows the gene name; columns B-D show the estimated standard deviations of the random effects for patient (σP), tumor foci (σF), intra-tumor punch sample (σIT) respectively. Columns E-G shows the estimated percent heterogeneity corresponding to each of these as described in the methods. Column H shows the p-value from the likelihood ratio test of the null hypothesis of no between patient variation, H0: σP = 0. Column I shows p-values adjusted for multiple testing using the Holm method, and column J shows q-values that are estimates of false discovery rate at each p-value cut-off. Columns K to M similarly show p-values and q-values corresponding to the test of the null hypothesis of no within-patient, between foci heterogeneity: H0: σF = 0.(XLSX)  Click here for additional data file

Paper: PMC4831790
